Paper: PMC7882398
Source: Rummagene, which extracts columns of genes from supplementary tables. Genes are given as human symbols even where the study used another organism, and not in the table's order.

Column: v1.xml-Table_2-Gene_Panel
Genes (6): TIMP3 EMP1 MYADM APOD SRGN BCL6
